Paper: PMC11699249
Source: Rummagene, which extracts columns of genes from supplementary tables. Genes are given as human symbols even where the study used another organism, and not in the table's order.

Column: mmc1.pdf-1-AT1; mmc3.pdf-42-AT1
Genes (7): ADCY1, ADCY2, AGTR2, CA1, CA2, ITGB3, SLC14A1
